Paper: PMC13792450
Source: Rummagene, which extracts columns of genes from supplementary tables. Genes are given as human symbols even where the study used another organism, and not in the table's order.

Column: pone.0355145.s003.docx-0-Code
Genes (7): KRT1, KRT10, KRT3, KRT4, KRT5, KRT7, KRT9

Column: pone.0355145.s006.pdf-13-K5
Genes (6): KRT1, KRT10, KRT3, KRT4, KRT7, KRT9
